Gene lists read by software from the paper's tables and supplementary files (Rummagene). Names were converted to human gene symbols, whatever the organism studied; row order is not kept.

Genes (7): CYBB, GAPDH, IL17A, IL6, NOX4, TNFRSF1A, TNFRSF1B
Column: 12967_2015_Article_616.nxml--Genes
Caption: AT1 receptor levels in the ApoE/ACE2 DKO kidneys compared with the ApoEKO kidneys (Fig. **3**)  Renal protein levels of cytokines and TNF-α-related signaling in the ApoE/ACE2 DKO miceTNF-αCD30 ligandCD30Fas ligandTNFRSF1ATNFRSF1BGITROGNTRANCETROYRENTESICAM-1VCAM-1IL-1αIL-1βIL-2IL-3IL-4IL-5IL-6IL-7IL-9IL-10IL-2p40/p70IL-12 p70IL-13IL-15IL-17AIL-17RB

Genes (20): ICAM1, IL10, IL13, IL15, IL17A, IL17RB, IL2, IL3, IL4, IL5, IL6, IL7, IL9, OGN, TNFRSF18, TNFRSF19, TNFRSF1A, TNFRSF1B, TNFRSF8, TNFSF11
Column: 12967_2015_Article_616.nxml--Gene_name

Paper: PMC4527357
